Paper: PMC8234501
Gene lists read by software from the paper's tables and supplementary files (Rummagene). Names were converted to human gene symbols, whatever the organism studied; row order is not kept.

Column: cancers-13-03015.nxml--Unnamed_0
Caption: investigation of a given biomarker with respect to each tumor site is presented in **Table 1**  Frequency of investigation of each biomarker and entity siteALKBRAFEGFRHER-2IDHKi-67KRASPD-L1TP-53VEGFTOTAL
Genes (7): ALK, BRAF, CD274, EGFR, ERBB2, KRAS, VEGFA
